Paper: PMC3271975
Source: Rummagene, which extracts columns of genes from supplementary tables. Genes are given as human symbols even where the study used another organism, and not in the table's order.

Column: 1755-8794-5-2.nxml--Gene_Symbol
Caption: This step resulted in 56 gene probes whose functional information is summarized in Table **2**  Selected atherosclerosis related genes for model derivationPTMACBFBNCOR2PLSCR3STAT6NISCHPLCD1BRD4IDUAPNPLA2TNK2PKN2MAPK7ARHGDIAEFEMP2HTTPNKPCLEC7AC5AR1PPP3R1 /WDR92GRK6PDPK1MAP3K7PLDNIL27RATOMM40TRIM23POSTNLNPEPZNF385AWASPHKG2CASP2PDK3STK38ARFGAP1TCIRG1STAB1TSTA3LBPCTSCPRKAR1AABCC1DUSP10LHCGREDACSNK1A1RPECDC2L5HIPK3PLAANR5A1TYK2SLC22A1MYO1FST6GAL1
Genes (55): PHKG2, STAT6, RPE, PNKP, PRKAR1A, EFEMP2, CSNK1A1, WAS, TYK2, MYO1F, TNK2, PLSCR3, GRK6, ABCC1, IL27RA, SLC22A1, HIPK3, PTMA, MAPK7, HTT, CDK13, POSTN, ARFGAP1, TRIM23, PLAA, CTSC, TCIRG1, BLOC1S6, ST6GAL1, LNPEP, LHCGR, PKN2, NISCH, EDA, DUSP10, IDUA, STK38, ZNF385A, CBFB, PDPK1, PLCD1, CASP2, MAP3K7, TOMM40, LBP, CLEC7A, GFUS, NR5A1, STAB1, NCOR2, ARHGDIA, C5AR1, BRD4, PDK3, PNPLA2

Column: 1755-8794-5-2.pdf-3-Gene_Symbol
Genes (50): CDK13, PDK3, LNPEP, TCIRG1, NISCH, PTMA, ARFGAP1, WAS, POSTN, ZNF385A, IDUA, IL27RA, PLSCR3, LHCGR, PRKAR1A, STK38, PHKG2, CBFB, MAP3K7, LBP, TOMM40, EFEMP2, PLCD1, EDA, PNPLA2, CLEC7A, PKN2, CTSC, HTT, TNK2, ARHGDIA, STAT6, BRD4, GFUS, HIPK3, NCOR2, PNKP, MAPK7, ABCC1, DUSP10, C5AR1, GRK6, TRIM23, CSNK1A1, CASP2, STAB1, RPE, PLAA, BLOC1S6, PDPK1

Column: 1755-8794-5-2.pdf-4-NR5A1
Genes (5): FH, MYO1F, ST6GAL1, TYK2, SLC22A1
